Paper: PMC4829940
Gene lists read by software from the paper's tables and supplementary files (Rummagene). Names were converted to human gene symbols, whatever the organism studied; row order is not kept.

Column: mmc1.xlsx-supplementary-1-Unnamed_3
Genes (600): DGKH PSTPIP2 OBSCN ATXN7L3B CYP27A1 SMYD3 DIPK1A TOR1B PRKAR1B ZFYVE21 CUEDC1 PIGS NXF1 EMP3 ABCG1 OTOP3 SLC39A8 CYB5R3 AP2B1 MAPKAP1 RFLNA PRLHR EFNA3 CSRNP1 DAZL TBX2 PCDH15 HIVEP3 ZCCHC14 NPAS2 DNAJB5 PITPNA PIK3CG PDE4D PLET1 PIPOX CD80 CLEC4A GLT6D1 TPRG1 SACK1E DIS3L GALNT10 FKBP4 LHX4 CNOT1 FAM169A CDCA7 FIRRM MACROH2A1 MSRA MGAT5 CFAP20DC GIT2 UQCC5 SRPK2 HS3ST5 ANKRD12 BOLL RASSF5 IGSF8 LTB DHX57 SCTR LAMB4 ATAD2B FHIP2A DNAH5 MYH14 LAIR1 ZNF487 PPIF SLC19A2 GATA4 NCOR2 TUB IRAG1 SEC14L1 PDE11A NLRP3 ZNF195 CD8A SNX24 PPP6R1 STK11 ESR1 TRIM40 RPTN PRKDC SEMA6B GIMAP7 SLC24A2 ODAD4 NKD2 CACNG1 NAV1 TRAF2 ADARB1 SRGAP2 SCRIB SVIL IDH1 VGLL4 RGS6 AAK1 SFRP1 GFI1 ACER3 ZC3H6 CLXN GTPBP1 EGR3 WNT5A TMEM220 QRSL1 OR4A16 TNIP3 FLI1 SOCS5 HS3ST3A1 PARP6 RASGRF2 AGAP3 PSMD9 DHDH PRDM16 ZSCAN1 PCMTD1 DAGLB ANTXR2 WIPI2 EYA2 RALGPS1 ENPEP LRRC20 FIBCD1 TP53BP1 APOLD1 TTBK2 SCFD2 C5 PRKAR1A SLC52A3 ARHGAP45 SEMA5A TMEM125 PPP3R1 SHANK2 VRK2 DENND3 ATP6V1G3 RFX7 KALRN MAP7 SSH1 XXYLT1 ANO4 MARF1 TMEM11 ENPP6 DNAI2 TFDP1 DDO TPST2 NUDC AUTS2 RALYL TBCD HIPK4 MYLK PDE4B ZNF19 SNX18 SBNO2 CDC42BPB FBH1 METAP2 ATN1 CAPN15 DIRAS1 LBR HSF1 SHISAL2A KCNA6 PDZRN4 RSPH6A EPS8 IGSF11 DIP2C NKG7 NADK YEATS4 RGS12 KCNA7 ZDHHC23 RGL3 CCND2 MAST3 MIA2 NRP2 FGD6 SLC6A3 ST3GAL1 SLC9A3 IQSEC1 CHRDL2 RPTOR DLC1 TRAK1 EDNRB SNED1 PLAAT1 ZNF83 SLC38A10 SLC15A1 VPS13D SEC22A ZNF180 B3GALT4 SEMA3E SLCO3A1 TSPAN5 CLEC16A CAPS PSMB7 SYNGR3 ETV6 VAMP5 ABLIM1 MMEL1 ASF1B ZNF418 NDST2 ANKRD33B CCDC40 NKAIN3 PPP1R11 PDE9A MAP6D1 CDH4 ZNF24 TRRAP ESRRB GBX2 C12orf43 ANKRD28 LRRK1 FRY NCAM1 HK1 ARSG KDM2A ESPNL TFCP2L1 CARD6 FAM53A RPP30 NT5DC1 MND1 UBE2W DOCK4 DNASE1L2 NCOA2 KCNMA1 FOXN3 HS1BP3 CUX1 CACNA2D2 FAM170A SAP18 NDST1 CACNB1 FBXL20 PLAC8 CSMD1 TCOF1 CLMB AGL ST6GALNAC3 ARHGEF10 METTL13 AMACR CCDC88B MTMR14 KLHDC8B BACE1 ADGRL1 CASKIN2 AGO2 FOS NEB CLDN18 ANK2 FLAD1 CNGA4 ZNF235 ERC2 LONP1 HLA-DQA2 SLC75A1 CKS1B RABEP2 ADAMTS2 PIGZ DISP3 EIF4A3 PPP1R12B TBC1D16 HK2 PARP11 GJA5 EGFL8 BTNL8 ARL2 PPT2 GRN CENPU CACNA1C TENM4 SYTL3 MRC2 P3H2 COL6A1 PLEKHG5 GDF10 PTGS1 ERGIC1 HTR3A JAZF1 CASZ1 UFC1 RICTOR ALX4 TGM3 DGKZ LMF1 COPZ1 SDK1 MUC2 MORN3 SPIN1 ABR CAMKK2 OR6Y1 GUCY1A2 NXN SLC9A9 PRSS3 OR8S1 ZW10 SMG9 CSNK1E GNB1L RAD54B DRD5 WSB1 CALD1 PNPT1 MAFF IFFO1 GALE ALCAM STOML1 NKAIN4 INSR PDZRN3 NKX2-5 B3GAT1 MGMT MRPS28 ATXN1 ABCA2 NRXN3 RBFOX3 NCAPG2 ITIH4 SLC7A5 PLEKHA4 CA10 KCND3 PTGDR APOB LZTS2 SERPINE2 GRIN2B LTB4R CRHR1 IKZF1 ASPM HECA MYOF TNK1 GAB4 PLXNA2 ZBTB3 ARID3B HCRT MUTYH ROR1 SHISA9 EBF1 MORN1 SAMD11 SH3PXD2B PRKAG2 ALKBH7 MAS1L SEZ6 RCC1 ZNF177 NDUFS6 SYT3 DNAJC5G ATF6 KRTAP6-3 TMCC3 LCT DLGAP4 SPATA45 SLC5A11 LDB2 SLC1A2 OXT PLD5 IGF2BP1 AFF1 PTPN12 ARHGAP15 SPEG TRAF1 EPAS1 UBE2D2 SPATC1 MROH7 MAGI2 MSH2 CASP8 ATAT1 VKORC1 ACSL1 PRR3 TRIP12 GPX4 MAP3K8 THRB TMEM45B ZNF577 ATAD3C PHLDA2 DRAM1 HDAC4 ARHGEF18 CR1 UNC5C TASOR2 ZNF710 BCO1 COIL TLR6 C5orf24 WDPCP MNAT1 TMEM200C XRCC3 GNAL FMN2 MAD1L1 TAF1C GABBR1 DSCAML1 WASF2 IHO1 CNGB1 RPA2 RNF220 BRCA2 MCF2L CALML4 NTF3 CLIP4 TBX6 GALK2 CAPN2 LUZP2 PPP3CA TSC2 DTX2 PIP4K2A HOXA3 RCAN3 RARA CYP24A1 PPP5C OXGR1 ADAM28 RHOBTB3 TACC2 SEMA3D RGMA TAF4B KHDC3L OSBPL3 CDK5R1 DST IL20RB EGR4 TRPC7 TARBP1 GNA12 NDE1 PPM1K MEF2D NKD1 TMEM225 BCL11A HRH1 HLA-DQB2 NIPSNAP2 RBM42 HLA-G UBE2U CHIT1 C1orf50 KDM4B L3MBTL1 HYAL4 CCDC51 MYLK3 ROBO4 RERE RNF39 GOLGA3 MEIS2 TCF19 SETD6 MAML2 MINDY2 ELOVL3 IQCE PGCKA1 PHRF1 GZMM CDON ERICH6 ZNF256 GSAP KIAA0825 HUS1 DLAT AGAP1 NR2C2AP EHD1 PTPN4 NDUFS4 UBE2K EPN2 USP36 GLS LRFN2 CYSTM1 CCND3 DLL1 ATG7 BIN3 SLC9D1 SLFNL1 LGALS8 PLB1 MS4A4A FGFR3 ADAMTS10 WWP2 LMTK3 RPS5 LIPE DNAJB6 PTPRN2 TCTN1 LMO7 GP9 B3GNT7 ELAVL1 ZNF334 JAK1 GREM2 TNXB DOCK5 ALPK3 SGCZ POM121C COL14A1 TCF3 OR9A4 POU6F2 PIEZO2 FREM2 PHF12 CD84 IRF1 ACOT7
